Source: Rummagene, which extracts columns of genes from supplementary tables. Genes are given as human symbols even where the study used another organism, and not in the table's order.

Genes (379): ABCA1 ACCS ACKR2 ACOD1 ACTBL2 ADAM22 ADAMTS12 ADAMTS19 ADAMTS6 ADCY8 ADGRG7 ADGRL3 AGPAT4 AK5 ALDH3B2 ANGPT1 ANGPTL1 ANLN ANO9 AP3B1 APBB2 APOD APOLD1 AQP1 AQP3 ARFGEF3 ARHGAP19 ARHGEF2 ARHGEF38 ARMC9 ARMH1 ARSJ ASPM ASTN1 ATP2B2 AURKB B3GALT1 B3GNT7 BIRC5 BLK BMF BRICD5 BTLA BUB1B C1R C1S C1orf53 C8A CA10 CAMK2N1 CAPN1 CAPN5 CCBE1 CCDC141 CCN5 CCNA2 CCNB3 CCR7 CD180 CD1C CD40 CDCA3 CDH11 CDKN3 CENPE CENPF CENPH CENPI CENPK CENPN CENPW CFAP45 CHCHD10 CHGB CHRNB4 CIDEC CIP2A CKAP2 CKS2 CLSTN2 CMTM6 COL26A1 COQ2 CORIN COTL1 CRABP1 CREB3L1 CRHR1 CRLF2 CRTAM CSF3 CTNNA2 CTSD CTXN2 CXCL12 CYP1A1 CYP1A2 CYP8B1 DCLK2 DCN DDC DEPDC1 DEPDC1B DHFR DIAPH3 DLGAP5 DOCK8 DRD3 DRP2 DSCC1 DTX3L DYSF E2F8 ECT2 ELAVL4 ELMOD2 EMILIN2 ENOX1 ENTREP1 ERCC6L ERICH5 EXOC3L1 FABP1 FAM221A FANCC FANCF FANCG FBN3 FBXO39 FGB FGF9 FGG FOXM1 FSHR FST FSTL4 FUT8 GABBR2 GAS2 GAS2L3 GBP1 GBP7 GCNA GCNT1 GDF10 GDF2 GFRA3 GIPC3 GJA1 GLRA2 GNG13 GREM2 GRIN2A GRPR GSTA3 GTSE1 GUCA1A GUCY2C HAAO HAUS1 HBA1 HBE1 HDC HHIP HIGD1C HJURP HMGCS1 HMMR HS3ST3A1 HSDL2 IGFBP4 IL18BP IL1R1 IL22RA2 INCENP IRF7 ITGA1 ITGA4 ITGA9 ITGB3BP ITIH3 KCNG3 KCNJ4 KCNK10 KCNQ4 KCTD4 KIF15 KIF18A KIF20B KIF27 KIF2C KIF4B KIFC1 KLF13 KLHL17 KNL1 KPNA2 LBR LEPR LHFPL2 LIFR LMNB1 LOX LRFN3 LRMDA LRRC32 LRRC52 MAOB MAP2 MAPK12 MAPK9 MBOAT2 MC5R MCC MCTP1 MELK MFNG MIS12 MKI67 MMP16 MPP1 MSX1 MT3 MT4 MUSTN1 MYBL1 NCAPG NCAPG2 NDC80 NEBL NINJ1 NKD1 NOXA1 NOXO1 NTNG2 NUF2 NUSAP1 NXPH2 NYAP2 OLFM1 ORM1 P2RX1 PARPBP PAX4 PBK PCDH1 PCDHGC3 PDE1B PDLIM4 PEX5L PI15 PI3 PIMREG PINLYP PLAU PLK1 PLPP4 PLPPR3 POF1B POU2AF1 PRDM8 PROK2 PRR11 PRSS23 PRX PSME1 PTGDS PTPDC1 PTPN13 PTTG2 PYROXD2 RACGAP1 RASD2 RASGEF1A RASGEF1C RASGRF2 RHAG RMI1 ROR2 RRM2 RUBCN RUMY1 SACK1D SACK1F SAMSN1 SCG2 SCN4A SCUBE1 SCUBE3 SGCG SGO1 SGPP1 SHANK2 SHB SHCBP1 SKA3 SLC16A4 SLC18A2 SLC25A25 SLC25A48 SLC26A2 SLC2A5 SLC43A2 SLC4A1 SLC5A1 SLC6A14 SLC8A3 SLIT3 SLITRK6 SMAD4 SMC2 SMDT1 SMOC1 SMYD1 SNX10 SOCS1 SOCS3 SOST SPAG5 SPARC SPC25 SPINK2 SPNS2 SPOCK3 SPTBN5 SPTLC3 SRPX ST3GAL5 ST6GAL2 STARD4 STAT4 STEAP4 STMN1 STYK1 SYK SYT16 SYT9 TDRD15 TES TESC TIMP3 TMEM132D TMEM156 TMEM163 TMEM71 TNFRSF25 TNFRSF8 TNFSF11 TNFSF13B TNKS TOM1L1 TOP2A TOX TPX2 TRIL TRIQK TRPA1 TRPC7 TRPM1 TSPO2 TTLL2 TTPA TWSG1 UBE2L6 UBE2U VAT1L VPS37D VRTN WDR86 WIPF3 WNT2B XBP1 XYLT1 ZBTB32 ZDHHC23 ZFAT ZFPM2 ZNF367 ZNF692
Column: mmc1.xlsx-Table_S2-Table_S2_Diurnally_differentially_expressed_genes_in_chicken_liver

Genes (10): BUB1B CLOCK MCM4 NDC80 NEK2 PLK1 PLK4 PRKCD SGO1 SRD5A3
Column: mmc1.xlsx-Table_S10-Table_S10_List_of_information_for_hub_genes_including_gene_significance_GS_module_membership_MM_rhythmicity_and_expression_levels

Paper: PMC11474196
